Paper: PMC5595433 (part 4 of 4)
Source: Rummagene, which extracts columns of genes from supplementary tables. Genes are given as human symbols even where the study used another organism, and not in the table's order.

Column: elife-27450-supp3.xlsx-Liver_and_Testis_genes-Genes_in_Tammar_Placenta_and_Eutherian_Placenta_and_Tammar_Liver
Genes (74): ADAM12, ADAM33, ADORA2B, ARHGAP22, B4GALNT2, B4GALT2, BEND5, CCNE1, CCNJL, CDC7, CDKL3, CLIP3, CMKLR2, CNKSR1, CRB2, CRLF1, CTHRC1, DLG4, EFNA4, EFS, FREM2, FZD2, GCNT1, GDPD5, GJB3, GJC1, GPR173, GPRC5A, H1-10, IGF2, IGF2BP3, KEL, LIMCH1, LIPH, MAP1B, MCF2L, MUTYH, MXD3, MYL4, NCKAP5L, NFATC4, P2RX1, PALB2, PDGFRL, PGAM2, PHLDA2, PKNOX2, PLXDC2, POPDC2, PTN, PTPRU, RASAL1, RASD1, RHOF, SAMD11, SAXO6, SEMA7A, SETDB2, SH3BP4, SHISA4, SKA1, SLC16A4, SLC30A2, SLC35E4, SLC4A11, SPATS2L, SPEG, TFAP2C, TGIF2, TM4SF5, TMEM100, TNS4, TPX2, TYRO3

Column: elife-27450-supp3.xlsx-Liver_and_Testis_genes-Genes_in_Tammar_Placenta_and_Eutherian_Placenta_and_Tammar_testis
Genes (584): ABCA5, ABHD1, ABHD3, ABI3, ABTB2, ACAA2, ACAD9, ACAP3, ACSF3, ACTN1, ACTR2, ADAMTS2, ADIPOR2, ADNP2, ADPRS, AFAP1L1, AGFG2, AHSA1, ALDH4A1, ALDOB, ALKBH2, ALKBH5, AMOT, ANAPC13, ANAPC2, ANK2, ANKRD13B, ANKRD27, ANKRD46, ANKRD9, ANO9, APH1A, APOB, ARAP2, ARCN1, ARGLU1, ARHGAP18, ARHGAP22, ARHGAP26, ARHGAP29, ARHGAP6, ARHGDIA, ARHGEF6, ARL4C, ASH1L, ATF3, ATG13, ATG2A, ATG4A, ATG4D, ATP5MC3, ATPAF1, B3GNT3, B3GNT5, B9D2, BCKDHB, BCL2L13, BLVRB, BMS1, BPNT2, BTBD1, CAB39, CABIN1, CALHM2, CASD1, CC2D1B, CCDC117, CCDC120, CCDC134, CCDC25, CCNL2, CDA, CDC123, CDC34, CDC73, CDCA7L, CDK5RAP2, CENPO, CEPT1, CHCHD4, CHD3, CHD6, CHD9, CHERP, CLEC1A, CLSPN, CMBL, CNOT10, CNOT3, COG4, COL14A1, COMMD2, COMMD3, COPS7B, COX10, COX15, CPNE2, CRB2, CREB3L2, CRELD1, CRTC3, CSAD, CSRNP1, CTCF, CTDSP1, CTDSPL, CUL4A, CXXC5, DAGLB, DARS1, DCAF10, DCAF5, DCLRE1B, DDX1, DDX27, DENND4B, DENND4C, DGKD, DHRS11, DHRS13, DHX33, DHX37, DIAPH2, DICER1, DIXDC1, DLAT, DMXL2, DNAJC16, DNAJC27, DNTTIP1, DNTTIP2, DOCK5, DOLK, DPCD, DPP3, DPY19L1, DSG2, DSTYK, DTX4, DUS3L, DUSP7, DYNC2LI1, ECE1, EDC4, EDEM2, EEIG1, EHD2, EIF2B1, EIF3B, EIF3M, EIF4A3, EIF4G1, EIF5B, EIPR1, ELL2, ELMO3, ELOF1, ELOVL5, EMILIN1, ENPP4, EP300, ERLIN2, ESRP2, ETF1, EXOSC2, EXOSC4, F11R, FADS1, FAF2, FAM131A, FAM168A, FAM20B, FBF1, FBXL15, FBXO4, FBXO7, FBXW8, FCHSD1, FCSK, FERMT2, FGA, FGG, FNDC3B, FOXK1, FREM2, FRMD4B, GADD45GIP1, GALE, GALNT2, GANC, GATD1, GBA2, GCNT1, GET1, GFOD1, GGA1, GMDS, GMEB2, GMPPA, GMPPB, GMPR2, GNL2, GNPTG, GPHN, GPN1, GPR173, GPRC5A, GRWD1, GSTM3, GTF2B, GTF2F1, GTF2H5, GTF3C1, H1-10, HADHA, HBP1, HDAC11, HDLBP, HECTD3, HELZ, HHAT, HIBADH, HIBCH, HIP1, HIRIP3, IARS1, ICMT, IDH2, IGDCC3, IL13RA1, IL17RC, IMP4, INO80E, INSIG1, IRF2BP1, ISG20L2, ITFG2, ITIH5, KANK2, KCTD15, KCTD7, KDELR3, KDM4B, KDM5A, KDM5B, KIF1C, KLHDC1, KLHL18, KLHL36, KPTN, LACTB2, LANCL2, LDLRAP1, LEPROT, LETM2, LETMD1, LGR4, LHFPL2, LIMD2, LLGL2, LMLN, LOXL4, LPCAT1, LPCAT4, LRRC41, LRRC47, LRSAM1, LSG1, LYPLAL1, LYRM2, LYRM4, MAN1C1, MAOB, MARK1, MASP2, MAST3, MCFD2, MED13L, MED9, METTL14, METTL8, MFSD11, MGAT2, MLEC, MLXIP, MMP15, MMS22L, MRM1, MRPL22, MRPL50, MRPS27, MST1, MTHFD1, MTMR11, MTRF1L, MTRR, MYH10, MYLK, MYO5B, NAA25, NAT10, NBEAL2, NCLN, NCOA5, NCOA7, NEIL1, NFATC4, NFRKB, NIBAN2, NOC4L, NOL6, NOP2, NPEPL1, NPR2, NSUN5, NUDT15, NUDT18, NUMA1, NUP153, NUP214, OAF, OLFML3, OPTN, ORAI3, OSBP2, OSBPL3, OSGIN2, OSTM1, OTUB1, OTUD6B, OXNAD1, OXSR1, P4HA3, PACS1, PANK3, PARP16, PATL1, PCDH1, PCGF1, PCGF3, PCIF1, PCYOX1L, PDPR, PDXK, PEAK1, PELO, PEX16, PFKFB4, PHF19, PHF20, PHKB, PHLDA2, PHLPP1, PIK3C3, PIM2, PIM3, PISD, PITRM1, PKN2, PLA2G4F, PLEKHG3, PLK2, PMPCA, PNPLA7, PNPO, POLD3, PON2, PPA2, PPCDC, PPIF, PPIP5K1, PPIP5K2, PPM1F, PPP1R3B, PPP1R9A, PPP1R9B, PPP2R5A, PPP6R1, PPTC7, PRDM4, PREX1, PRKAB2, PRMT7, PRPF38A, PRPF6, PRR14, PRRG4, PSD4, PSMF1, PSPH, PTK7, PWP1, PXK, PYGB, RAB11FIP4, RAB2B, RAB35, RAB3GAP1, RAB3IL1, RAB5B, RASSF3, RBKS, RBM28, RBM5, RBMX2, RCC2, RDH5, REEP4, RELT, RETREG2, REXO4, RFTN1, RHOU, RINT1, RIPK2, RIPOR3, RNASEK, RNF126, RNF214, RNF40, RNPEPL1, RPL32, RPN1, RPP40, RPS15A, RPS19BP1, RPS6KA5, RPUSD2, RSBN1, RSL24D1, SBF2, SBK1, SCCPDH, SCRN2, SDAD1, SEC63, SECISBP2L, SERPINC1, SESN2, SESTD1, SETD1A, SETDB2, SF3B4, SF3B5, SFSWAP, SGSM3, SH3BP4, SHISA4, SHKBP1, SIRAL2, SIRT7, SLA, SLC17A5, SLC25A1, SLC25A12, SLC25A28, SLC25A29, SLC25A36, SLC25A38, SLC25A45, SLC26A1, SLC26A11, SLC31A1, SLC35D1, SLC35E4, SLC38A7, SLC39A6, SLC49A4, SLC61A1, SLC66A1, SLC9A8, SLU7, SMAP2, SNUPN, SNX21, SNX33, SNX8, SORD, SPATS2L, SPEG, SPG7, SPPL2B, SREK1, SRRM2, SSH3, ST7L, STAB1, STAB2, STAP2, STARD4, STBD1, STK24, STX3, SUOX, SYNRG, TACC1, TADA3, TAGLN2, TBC1D22A, TBC1D2B, TBKBP1, TCP11L1, TCTA, TEX10, TFAP2C, THOC5, THTPA, THYN1, TIPARP, TIPE1, TIPRL, TM9SF4, TMCC1, TMEM106A, TMEM120A, TMEM150A, TMEM184B, TMEM38A, TMEM39B, TMEM63A, TMEM63B, TMEM69, TMEM97, TMX3, TNRC6A, TNRC6B, TNS4, TOMM22, TOPBP1, TOR1A, TOR2A, TPCN2, TPR, TRIB3, TRIM62, TRIP12, TRPM4, TRPM6, TRPT1, TSLIG3A, TSPAN14, TSPAN15, TSPAN33, TSPAN9, TSTD2, TTC1, TTC17, TTC27, TXNDC15, U2AF1L4, UAP1, UBA6, UBE2E2, UBE4A, UBTD2, UGGT1, UNC119B, UNC45A, USP1, USP24, USP28, USP3, USP53, UVRAG, VARS2, VASN, VGLL4, VPS18, VPS33B, VPS37B, VPS41, WDFY2, WDR19, WDR26, WDR43, WDR44, WDR62, WDR74, WIPF1, WIPI1, WNK4, WNT7B, WWC1, XPNPEP3

Column: elife-27450-supp3.xlsx-Liver_and_Testis_genes-Genes_in_Eutherian_Placenta_and_Tammar_Liver
Genes (161): ACBD7, ADAM19, ADCY1, AFG1L, AFG2B, ALDH18A1, ALOXE3, ANK1, ANKRD13D, ANKS6, ARHGAP33, BEND4, BHLHE41, BUB1, CACNA1A, CACNA1G, CACNA1H, CAND2, CARD14, CCDC18, CCDC40, CCK, CDHR2, CHN1, CHTF18, COASY, COL2A1, CRISPLD2, CYBRD1, DCLK2, DENND2C, DEPDC1B, DIO3, DIRAS2, DNAJC6, DSCC1, DUSP9, DZIP1, DZIP1L, EIF5A2, EME1, EMID1, ESPL1, ESPN, FAM169A, FANCI, FLNC, FLRT3, FREM1, FRY, FSD1L, FSTL3, GALNT12, GATA3, GNAO1, GNB1L, GPNMB, GRIP1, HHIPL1, HMMR, HYI, IQGAP3, ITGB4, JAG2, KCNN4, KCNQ4, KIF22, KIF24, KIF5C, KIFC1, KIRREL1, KLF5, LAMC2, LCA5, LMCD1, LMTK3, LRCH2, LZTS1, MAP3K6, MASTL, MBOAT1, MCOLN2, MELK, MLF1, MSX2, NAA30, NCAM1, NCKAP5, NDC80, NDRG4, NEIL3, ORC1, OSBPL10, OSCP1, PHACTR1, PHYHIPL, PIP5K1B, PITPNM1, PLAT, PLCD1, PLCH1, POLQ, PPFIA4, PPP2R2C, PRDM1, PRR11, PRSS12, PSRC1, PTGER3, RAD51C, RAMP3, RANBP17, RAVER2, RIMKLB, RNFT2, ROR2, RPGRIP1, RPS6KA6, RWDD2A, SATB1, SCARA5, SCML4, SEMA3B, SEMA3E, SGSM1, SLC14A1, SLC19A3, SLC25A43, SLC26A7, SLC35F2, SLC4A8, SLC7A1, SMARCA1, SPIRE1, SPON1, SPTB, SRPX, SSBP2, STAG3, STIL, SYT14, TET1, THSD4, TIMELESS, TMC5, TMEM108, TMEM132A, TMOD1, TNC, TRIM63, TSGA10, TTK, TUBB1, VDR, VIL1, WASF3, WDR31, WNK2, WNT11, YPEL4, ZBTB7C

Column: elife-27450-supp3.xlsx-Liver_and_Testis_genes-Genes_in_Eutherian_Placenta_and_Tammar_testis
Genes (781): AAAS, AADAC, AADAT, AARS2, AASDH, ABRAXAS1, ABRAXAS2, ACACB, ACOX2, ACSF2, ACTR1B, ACTR5, ADAP2, ADCK2, ADHFE1, AFAP1L2, AFG1L, AFG2B, AGPS, AGXT2, AHCYL1, AIDA, ALG8, ALKBH6, ANGPTL6, ANK1, ANKMY2, ANKRD23, ANKRD52, ANTXR2, AP1AR, AP1S3, AP4E1, APEH, APPL1, APPL2, AQP11, ARAP3, ARHGAP9, ARHGEF15, ARID2, ARID4B, ARL15, ARL5A, ARMC5, ARMC6, ASCC3, ATG14, ATL1, ATMIN, ATP6V1H, ATRNL1, ATXN2L, ATXN7, AUTS2, BAAT, BABAM2, BAG2, BBS4, BBS9, BCOR, BLMH, BMF, BNC2, BNIP1, BPTF, BRAF, BRIP1, BRMS1, BSPRY, BTBD10, BTBD2, C9, CABLES2, CACHD1, CACNA1G, CAMK1, CAPRIN2, CBR4, CC2D1A, CCDC122, CCDC125, CCDC126, CCDC14, CCDC22, CCDC28A, CCDC40, CCDC66, CCDC73, CCDC88A, CCDC92, CCHCR1, CDC23, CDC26, CDC50A, CDC50B, CDH24, CDK10, CDK17, CDK8, CDKAL1, CDKN2AIP, CDS1, CENATAC, CEP120, CEP135, CEP290, CEP68, CEP78, CERCAM, CERK, CFAP251, CGGBP1, CHD8, CHMP7, CHTF18, CIAPIN1, CLP1, CLPTM1L, CLSTN3, CNTLN, COASY, COG3, COMMD1, COMMD8, COQ4, COQ6, CORO2B, COX19, CPPED1, CREBZF, CSRNP2, CTSO, CUEDC1, CYFIP2, CYRIB, CYSLTR1, D2HGDH, DARS2, DCAF13, DCAF15, DCP1A, DDX41, DENND2A, DENND2C, DENND5B, DEPDC1B, DEPDC7, DERA, DHX8, DNA2, DNAAF10, DNAJC11, DNAJC17, DNAJC6, DNAJC8, DNAJC9, DOCK6, DOP1A, DOT1L, DPH1, DPP9, DPY19L3, DRC9, DSE, DYNC1LI1, E2F7, EFCAB7, EFR3A, EIF2B2, EIF2B5, EIF5, EME1, EML3, ENTPD6, EPC2, ETNK2, EVC2, EXD2, EXOC3, EXOC5, EXOC6, EXOC6B, EXOSC5, FAABTP, FAM110B, FAM117A, FAM13B, FAM161B, FAM167A, FAM199X, FAM53B, FAM76B, FANCB, FANCI, FARP2, FASTKD2, FBXL14, FBXL19, FBXL4, FBXO21, FBXO28, FBXO31, FBXO45, FCHO2, FDXACB1, FEM1C, FGD4, FGD5, FHIP2A, FHIP2B, FHOD1, FIG4, FKBP14, FKTN, FLAD1, FLRT3, FN3KRP, FNDC3A, FNIP1, FOXN2, FOXN3, FRK, FRRS1, FRS2, FRS3, FRY, G6PC3, GALM, GALNT10, GALNT11, GALNT12, GBF1, GEMIN4, GEMIN8, GEN1, GFM1, GGNBP2, GNGT2, GNL3, GORAB, GPR107, GPSM3, GRAMD1B, GREM2, GTF2H3, GTPBP10, GUCY2C, GUF1, H2AC7, H2BC21, HACE1, HACL2, HAUS1, HAUS6, HDAC10, HDAC4, HEATR3, HEATR5A, HEATR6, HECTD1, HEG1, HERC1, HINFP, HIP1R, HLCS, HMBOX1, HMGXB3, HNRNPUL1, HOMER2, HOOK3, HPSE, HSCB, HSPBAP1, HYCC2, HYI, IARS2, IDI1, IFT140, IFT52, IGSF11, IGSF3, IKZF5, IL17RD, INPP5F, INTS3, INTU, IPO13, IPO7, IPO9, IQCB1, IRAK2, ITGA4, ITGB4, ITGB6, ITIH4, ITK, ITPK1, IWS1, JAK1, KANK1, KATNAL1, KCTD3, KDELR1, KDM1A, KDM1B, KIF18A, KIF18B, KIF20B, KIF22, KLHDC4, KLHL17, KLHL2, KLHL22, KLHL23, KLHL8, KMO, KNDC1, KRABD3, KRR1, LARP4B, LARP7, LARS1, LARS2, LAS1L, LBR, LENG8, LHFPL6, LIMS2, LMBRD2, LMF2, LMO7, LNPEP, LPCAT3, LRCH4, LRIG3, LRRC14, LRRC20, LRRC45, LRRC8A, LRRC8C, LRRK1, LSM12, LZTS1, MACROH2A2, MALT1, MAML1, MAN2A2, MAOA, MAP1S, MAP4K5, MAPK1IP1L, MAPKAPK3, MARK4, MARS2, MAST4, MBIP, MBNL2, MBNL3, MBOAT1, MBTD1, MBTPS2, MCOLN2, MDFIC, ME2, MED10, MEGF9, MEIS2, MEMO1, MEPCE, METTL4, MEX3B, MGAT4B, MIA3, MICAL1, MICAL2, MICALL1, MIER3, MIOS, MLH3, MLLT6, MMAA, MSRB3, MTMR12, MTMR6, MTMR9, MTSS2, MYB, MYC, MYCBP2, MYL9, MYLIP, MYO1D, MYO9A, MYSM1, MZT1, NAA30, NAE1, NAIF1, NARS2, NCAPD2, NCAPD3, NCAPG2, NCAPH, NCKAP1L, NCKAP5, NDUFS2, NEIL3, NEK1, NEK9, NFXL1, NINL, NIPA1, NLE1, NLGN2, NLRC3, NME7, NMNAT3, NNT, NOD1, NOSTRIN, NRBP1, NRIP1, NRM, NSUN2, NSUN3, NT5DC3, NUP107, NUP133, NUP42, NUP43, NUP54, NUP93, OFD1, OGFOD1, OSBPL10, OSBPL11, OSBPL2, OSCP1, P2RY14, PAK2, PAMR1, PANK4, PAPOLG, PAQR3, PARM1, PARP11, PCCA, PCDH18, PCID2, PCMTD1, PDE12, PDHX, PDK1, PDK3, PDRG1, PDS5B, PEAR1, PEX12, PEX6, PHF12, PHF13, PHLDB1, PHTF2, PI4KB, PIGT, PKN3, PLA1A, PLA2G15, PLAA, PLCG2, PLCH1, PLEKHA1, PLEKHA7, PLEKHF2, PLEKHG6, PLEKHH1, PLEKHH2, PLEKHM1, PLXNB1, PMS1, POGLUT1, POLDIP3, POLR2B, POMT2, PON3, PPAT, PPL, PPP1CB, PPP2R2C, PPP2R5B, PPP4R2, PPWD1, PRDM1, PRDM15, PRMT3, PRMT6, PRPF39, PRPF8, PRR11, PSKH1, PSME4, PSMG2, PSRC1, PTGER3, PTGR3, PUS7, PYROXD1, QSOX2, R3HDM1, RAB18, RAB40C, RAB6B, RAB8B, RABEPK, RABIF, RAE1, RANBP10, RAPGEF5, RARS2, RASA1, RASAL2, RASGRP3, RASSF2, RASSF4, RAVER2, RBBP5, RBM17, RBM34, RBM41, RBM45, RBMS3, RCCD1, RCOR1, RDH10, RGMB, RGP1, RHBDD2, RHOQ, RHOT2, RIF1, RPGRIP1L, RPL23A, RPS6KA3, RPS6KC1, RPS6KL1, RRM2B, RRP12, RRP9, RTTN, RUFY1, RUNDC1, SACK1G, SAMD10, SAP130, SASH1, SBNO2, SCML4, SCRIB, SCYL2, SDK2, SEC22A, SEL1L3, SEMA6D, SENP1, SENP5, SENP6, SEPHS1, SEPSECS, SERINC5, SETD4, SETX, SF3B3, SGSM1, SH3BGRL2, SH3TC1, SH3TC2, SHQ1, SIK2, SKA3, SLC14A1, SLC16A12, SLC16A13, SLC17A9, SLC25A24, SLC25A32, SLC26A7, SLC28A2, SLC30A9, SLC36A4, SLC38A2, SLC38A9, SLC39A10, SLC41A1, SLC41A2, SLC44A3, SLC7A6, SLC9A6, SLC9A9, SLC9D1, SLCO4A1, SLCO4C1, SLIT2, SMC4, SMG5, SMPDL3B, SNAPC1, SNAPC2, SNRNP200, SNX14, SNX17, SNX20, SNX30, SPATA2, SPATS2, SPICE1, SPIRE1, SPTY2D1, SRPX, SSH1, ST13, STARD7, STARD8, STK17B, STK38, STON2, STRADB, STX11, SUMF1, SVIL, SYT14, TAB2, TADA2A, TAF5, TAF5L, TAOK1, TAPT1, TARS3, TBC1D13, TBC1D16, TBC1D19, TBC1D2, TBC1D22B, TBCE, TBL3, TBX4, TCP11L2, TENT2, TET1, TEX2, TFB1M, THADA, THOC1, TJP3, TLK1, TMC6, TMED4, TMEM108, TMEM109, TMEM132A, TMEM140, TMEM161A, TMEM161B, TMEM17, TMEM18, TMEM184C, TMEM209, TMEM214, TMEM220, TMEM41B, TMEM44, TMEM47, TMEM60, TMEM62, TNFRSF21, TNNT3, TNPO3, TNRC6C, TRA2A, TRAF3IP2, TRAK1, TRAK2, TRAM2, TRIB2, TRIM37, TRMT6, TSEN2, TSPAN12, TSR1, TTC12, TTC13, TTLL1, TTLL12, TTYH3, TUBB1, TUBG1, TUBGCP3, TUT4, TUT7, UBAC1, UBASH3B, UBE2O, UBE2Q2, UBE2Z, UBE3C, UBR3, UBTD1, UBXN7, UFSP2, UHRF2, USP39, USP47, USP49, UTP15, UTP20, VAC14, VCPIP1, VEZT, VIL1, VPS13B, VPS26B, VPS37C, VPS39, VPS52, WASF2, WASF3, WDFY3, WDHD1, WDR11, WDR18, WDR24, WDR3, WDR41, WDR47, WDTC1, WIPF2, WIPI2, WNK2, WNT11, WRAP53, WWC2, XKR8, XYLT2, YARS1, YARS2, YIPF3, YIPF6, YLPM1, YOD1, YRDC, YTHDC1, ZBED4, ZBTB10, ZBTB11, ZBTB26, ZBTB38, ZBTB39, ZBTB40, ZBTB41, ZBTB48, ZBTB7C, ZC3H10, ZC3H3, ZC3H7A, ZC3HC1, ZCCHC9, ZDHHC1, ZDHHC17, ZDHHC5, ZDHHC7, ZDHHC8, ZDHHC9, ZFYVE1, ZFYVE16, ZFYVE9, ZMIZ1, ZMPSTE24, ZRANB1, ZSCAN20, ZSWIM3, ZSWIM4

Column: elife-27450-supp1.xlsx-Figure_2_Gene_Lists-BOM_Upregulated
Caption: are associated with ontology related to endocytosis and metabolism (p-adj = 0.0764, 0.0390, see **Supplementary file 1**)  Genes, transcripts, and GO terms for differential expression analysisExcel spreadsheet containing (1) Up-regulated gene names for each category analyzed by differential expression (2) Up-regulated transcript IDs for each category analyzed by differential expression (3) GO terms for Up-regulated BOM genes (4) TOM genes (5) early genes and (6) late genes. GO terms discussed in the manuscript are highlighted in yellow.DOI: http://dx.doi.org/10.7554/eLife.27450.012
Genes (61): ALS2CL, ANK2, ARHGAP6, ATP1B2, ATP6V0C, B3GALNT1, B4GALNT2, BAIAP2, BAZ1A, BEST2, CANX, CHTOP, CLTC, CNTNAP2, COX10, CYP4F22, DUOXA2, EDN1, ELK4, ELOVL5, ELOVL6, ENDOU, ENTREP1, GDPD1, GLB1, GM2A, HENMT1, HSD11B2, IGDCC3, LRP5, LRRC36, MAN1A2, MCFD2, MEGF8, MLEC, NCOA6, NR2F6, OAT, ODAD4, OSBPL6, PPM1L, PPP3CA, PTBP2, RLBP1, SAT1, SCRT1, SLC3A2, SLC66A1, SNX33, SPINT2, TFAP2A, THAP4, TM4SF1, TMCO4, TNFSF14, TTPA, VAMP8, VGLL3, WFS1, WNT7B, WWC1

Column: elife-27450-supp1.xlsx-Figure_2_Gene_Lists-TOM_Upregulated
Genes (289): ABAT, ABCB1, ABCC2, ABI3, ACP4, ACTN2, ADA, ADAMTS12, ADAMTS15, ADAMTS2, ADCY5, ADD2, ADGRA2, ADORA2A, ADPRH, AFP, AGXT, AHSP, ALAS2, ALDH1L1, ALDH1L2, ALDOB, ANG, ANXA6, APOB, APOC3, APOM, APP, ARHGDIB, ARHGEF25, ARRDC2, ASCL2, ASPA, ATF3, B4GALNT1, BAIAP2L2, BBOF1, BEND5, BLVRB, C11orf86, C1QTNF6, C3orf62, CA3, CACNB1, CAMK2D, CCDC88C, CCM2L, CD36, CD37, CDC42EP5, CDCA7L, CDH16, CDH5, CDX1, CEPT1, CETP, CLEC11A, CLEC1A, COG2, COL14A1, COL3A1, COL5A1, COL5A2, COL6A1, COL6A3, COL8A1, COXFA4L2, CPT1B, CRB2, CRTAC1, CRYBB2, CTHRC1, CTSK, CYP2S1, CYRIA, DEPP1, DNAJB2, DOK1, DOK2, DYNC2LI1, ECRG4, EFCAB6, EFNB1, EGFLAM, ENTPD2, EPB41, EPOR, ERN2, ETV4, F2, FABP1, FADS3, FAM171A2, FBLN2, FEN1, FEZ1, FIBIN, FKBP1B, FLNA, FN1, FOXN4, FOXS1, FSTL1, FZD2, GABBR1, GATA1, GCGR, GFRA2, GFRA3, GLRX5, GNB3, GNGT1, GP1BB, GPX7, GRAP2, GRINA, GSTM3, GUCA2B, HBQ1, HEPH, HGD, HMGB2, HMGCS2, HOMER1, HOXC6, HSPA12B, HSPA2, HTRA4, ICAM2, IFITM5, IGFBP5, IGSF9, INAVA, ITGA8, ITIH2, KHK, KLF1, KLHDC7B, KLHDC8B, KLHL35, KRT13, LAMB2, LDLRAD4, LGALS2, LIFR, LIMD2, LIMK1, LMOD1, LRP2, LRRC71, LTBP3, LTBP4, LURAP1, LYL1, LZTR1, MAD2L1BP, MAOB, MAPK8IP1, MELTF, MFAP2, MGMT, MIOX, MKLN1, MLXIPL, MMP23B, MPO, MYLK, MYO15A, MYOF, N4BP3, NCS1, NFATC4, NFE2, NFIX, NINJ1, NOXA1, NT5DC2, NTRK2, OR10Z1, OSBPL3, P2RX1, P3H4, PAM, PCDH17, PCOLCE, PCSK6, PDE4C, PDIA2, PFKFB1, PGBDF, PIMREG, PJVK, PLA2G12B, PLEKHO1, PLP2, PLXDC2, POLD2, PON2, POU2F3, PPIC, PRF1, PRSS21, PRSS35, PRSS57, PRX, PRXL2B, PSTPIP1, PTCH2, PTP4A1, R3HDML, RAC2, RBP4, RFTN1, RPS6KA1, RPS7, S100A13, S1PR2, SCARF1, SCN2A, SDC2, SDC3, SELENBP1, SELENOW, SERPINF1, SERPINH1, SHE, SHF, SHFL, SIPA1, SLA, SLC13A3, SLC15A2, SLC15A3, SLC1A7, SLC22A2, SLC22A3, SLC22A6, SLC22A8, SLC25A20, SLC2A4RG, SLC35B1, SLC39A5, SLC4A1, SLC4A2, SLC51A, SMARCD3, SMO, SNTB1, SPARC, SPATS2L, STAB1, STAB2, STEAP3, TAGLN2, TAL1, TAMALIN, TANGO2, TBC1D10C, TEK, TENT5C, THBD, THRB, TIE1, TIMP1, TLE1, TMEM132E, TMEM151A, TMEM176B, TMEM63A, TMEM98, TOMM34, TP73, TPM1, TRANK1, TRAPPC14, TRIM14, TSPAN32, TSPAN33, TSPAN4, TTC38, TUBA8, TYRO3, UNC5B, UROD, VAX2, VIM, VTN, ZFPM1, ZFYVE9

Column: elife-27450-supp1.xlsx-Figure_2_Gene_Lists-Early_Upregulated
Genes (431): ABCA5, ABCC6, ABCD4, ABHD1, ABTB2, ACCS, ACSBG2, ACSF3, ADA, ADAMTS8, ADD2, ADH5, ADSL, AFAP1L1, AGMAT, AHSP, AIFM3, AMOT, AMT, ANKH, ANO10, ANO3, APOO, AQP5, ARHGEF37, ARHGEF4, ARHGEF6, ARL16, ASCL2, ASNS, ATG4A, ATP5PD, ATP8B3, ATXN7L2, BABAM2, BCKDHB, BCKDK, BCS1L, BEST2, BIRC5, BMP7, BPIFB3, BRD3, BRICD5, BRINP3, C5orf63, CARD11, CCDC112, CCDC68, CCDC77, CCND1, CCNE1, CDC25A, CDC7, CDCA7L, CDK5RAP1, CDKN2C, CEBPZ, CELSR3, CENPM, CERS2, CFLAR, CHCHD4, CIMAP1A, CIMIP2C, CIT, CMKLR2, COA4, COL9A2, COQ10A, COX10, COX15, CPA5, CPTP, CRABP2, CRB2, CREG2, CSGALNACT2, CTDSP1, CUEDC1, CYP2U1, DAAM1, DAG1, DCAF7, DDAH2, DDX20, DENND11, DGKQ, DHCR7, DHODH, DHX58, DIABLO, DIPK2B, DLGAP1, DLL3, DNAJC27, DOK2, DPEP1, DPM2, DPP3, DRAM1, DRC5, DTNBP1, DUSP22, E2F1, EBP, ECHS1, ECT2, EDEM2, EEFSEC, EFNB3, ELF4, ELP6, EMILIN1, ENGASE, ENPP1, ERCC8, EXOC8, EXOSC2, F9, FABP6, FAM20B, FANK1, FASN, FBLN1, FBXO32, FKBP4, FNDC8, FOXJ3, FOXN4, FOXP4, FOXRED1, FRMD4B, FRRS1, FTO, FTSJ3, FYCO1, FZD5, GAB1, GALT, GANAB, GAST, GATA2, GATB, GDF6, GJB3, GNG13, GNPDA1, GOLGA1, GOLGB1, GP1BA, GPD1, GRAP2, GRIP1, H3-3A, H6PD, HDDC2, HDGF, HELLS, HMGCS1, HNRNPA3, HOOK2, HPX, HSD17B12, HSPA4L, HUS1, HYAL3, IFT27, IHH, IKBKG, ILF3, IVNS1ABP, JUP, KANSL3, KCMF1, KCNK6, KCTD1, KCTD21, KDM5A, KDM7A, KIF20A, KIF2C, KIF9, KLF1, KLF10, KMT2C, LDLRAD3, LRP5, LRPPRC, LTO1, M6PR, MACIR, MAP3K4, MAPK14, MARK1, MASP2, MAST3, MCM5, MCOLN1, MDM4, MEN1, MGA, MGMT, MIEF1, MIOX, MMACHC, MMS22L, MOGAT2, MOGAT3, MOGS, MPO, MPP4, MRPL11, MRPL17, MRPL32, MRPL4, MRPL54, MRPS2, MRPS24, MRTO4, MSL2, MTCH1, MTERF3, MTM1, MTMR4, MTO1, MTRF1L, MTTP, MXD3, MXRA8, NAA38, NAALADL1, NACC1, NAGS, NASP, NCOA1, NDRG3, NECAB1, NETO2, NFE2, NKIRAS2, NPC2, NR2C1, NTMT1, NTRK3, NUMB, NUP153, OR10Z1, OSBPL3, OSGIN2, OTC, OTUD7A, OVOL3, P2RX2, P2RX6, P4HA3, PAM16, PEAK1, PEPD, PEX14, PEX5, PHETA2, PHF14, PHF3, PIGL, PIGQ, PIMREG, PIP4P2, PKNOX2, PKP1, PLOD3, PMPCA, POLG, POLR1A, PPA2, PPARA, PPM1F, PPP1R18, PPP2R2D, PRCP, PRDX2, PRPF3, PRRG4, PRSS57, PSMC4, PTCD2, PTGDR2, PTPN2, PXMP4, QTRT1, RAB11B, RAB2B, RAC2, RAD1, RANBP3, RARRES1, RDM1, REC8, RHOV, RNMT, ROMO1, RPL3L, RPP40, RPS10, RPS2, RPS7, RREB1, RRP15, RSRC1, SAE1, SAMD14, SCRT1, SDHC, SEC11A, SEC61A2, SEMA4B, SERPINC1, SERPIND1, SERPINF1, SFN, SFTPB, SGSM3, SH3RF2, SIDT1, SIRT1, SLA, SLC10A5, SLC15A2, SLC16A3, SLC16A4, SLC22A23, SLC22A6, SLC22A7, SLC25A26, SLC25A37, SLC26A11, SLC29A2, SLC2A10, SLC2A6, SLC35A2, SLC35F6, SLC36A1, SLC39A2, SLC45A3, SLC4A1, SLC5A5, SLC7A1, SMC2, SMCHD1, SMO, SMPD2, SMTNL2, SNAP23, SNAP29, SNCB, SNX19, SNX22, SP6, SPHKAP, SPRYD4, SPSB2, SRC, SRGAP3, STEAP3, STK26, STOM, STT3A, STT3B, SUPT20H, TBC1D30, TBPL1, TDP1, TEX10, TIMM22, TIMM44, TLL1, TM9SF4, TMBIM1, TMEM135, TMEM160, TMEM92, TMEM97, TMEM9B, TMF1, TMSB4X, TMUB2, TNNC1, TNNT2, TP63, TPCN2, TPI1, TRAP1, TRIM7, TRIOBP, TRIP4, TSNAXIP1, TSPAN14, TSPAN32, TSPAN33, TSPO, TTC27, TTC38, TTYH2, TUBA8, TXNRD2, UAP1, UBA7, UBQLN4, UCKL1, UPF3B, USP20, USP28, UTP25, UTP4, VAMP7, VWCE, WAS, WASHC3, WDR43, WDR55, WDR73, WDR90, WNT10A, YJEFN3, ZBED1, ZFR, ZMYND19, ZNF142, ZNF618, ZNF638, ZNF704

Column: elife-27450-supp1.xlsx-Figure_2_Gene_Lists-Late_Upregulated
Genes (877): ABCA7, ABCB1, ABCF2, ABCG2, ABHD6, ABI3, ABLIM1, ABLIM2, ACAA2, ACADL, ACAN, ACAP2, ACBD4, ACP4, ACTA2, ACTN1, ACTN2, ACTR2, ADAMDEC1, ADAMTS1, ADAMTS10, ADAMTS12, ADAMTS15, ADAMTS2, ADAMTSL4, ADCY5, ADGRA2, ADGRE5, ADGRG1, ADGRL1, ADGRL3, ADIPOR1, ADPRH, AEBP1, AGA, AGRP, AGXT, AKAP17A, AKAP8L, ALAD, ALAS1, ALDH1A1, ALDH1L2, ALDOB, ALG8, AMD1, AMN1, ANG, ANGPTL4, ANK3, ANKFN1, ANKRD12, ANKRD13B, ANKRD46, ANKRD50, ANKRD6, ANO8, ANXA11, AP1S2, AP3M2, APLP2, APOA4, APOA5, APOC3, APP, ARCN1, ARFGEF3, ARFIP2, ARHGAP20, ARHGAP22, ARHGAP29, ARHGEF25, ARHGEF26, ARID3A, ARID5B, ARL4C, ARMC9, ARPC2, ARSA, ARSG, ARSJ, ART5, ASAP1, ASAP2, ASCL3, ASF1A, ASMTL, ATF3, ATF5, ATF6, ATF7IP2, ATP11B, ATP13A3, ATP1B1, ATP5F1C, AUNIP, AVIL, B3GNT2, B4GALT2, BARHL1, BAZ1A, BAZ2B, BCAS3, BCL2L13, BCL6, BCLAF1, BGN, BHLHE40, BLTP1, BMPR2, BRD8, BRPF3, BSN, BTF3L4, BTG1, BZW2, C16orf90, C17orf107, C1QTNF5, C1orf115, C1orf198, C5orf24, C5orf52, CA3, CACNA1F, CACNB1, CALCOCO1, CALD1, CALU, CAMK2D, CAMK2N1, CANX, CASKIN1, CAST, CASTOR1, CATSPERB, CAVIN1, CBX6, CCDC120, CCDC157, CCDC180, CCDC25, CCDC80, CCM2, CCN5, CCND2, CD37, CD47, CDC34, CDC37L1, CDH2, CDH3, CDK12, CDK14, CDK19, CDK5R1, CDX1, CELSR1, CEMIP, CENPK, CENPO, CFD, CFL2, CHCHD2, CHD6, CHMP5, CHP1, CIB2, CIRSR, CISH, CLASP2, CLCF1, CLDN1, CLDN4, CLEC11A, CLEC1A, CLIP2, CLMB, CLPTM1, CLU, CMTM7, CNNM1, CNNM3, CNOT3, COG2, COL11A1, COL14A1, COL1A1, COL1A2, COL3A1, COL4A2, COL5A1, COL5A3, COL6A1, COL6A2, COL6A3, COL8A1, COPRS, CPE, CPED1, CPSF4, CRACR2B, CRAT, CRNN, CSMD3, CSNK1D, CSPG4, CSRNP1, CSRP1, CTDSPL, CTR9, CTSK, CX3CL1, CXXC5, CYB5A, CYFIP1, CYGB, CYP27A1, CYP2J2, CYP2S1, CYP4F22, DAB2IP, DALRD3, DAW1, DCAF12, DCAF5, DCN, DDIT4, DDX17, DDX46, DEDD, DGKG, DHRS7, DHRS9, DHRSX, DHX37, DISP2, DIXDC1, DLC1, DLG5, DNAAF9, DPY30, DPYD, DPYSL3, DRC3, DUS1L, DUSP1, DUSP29, DUSP3, DUSP5, DYNC2LI1, E2F7, EBF4, ECE1, EEA1, EEF1B2, EEF2K, EEIG1, EEPD1, EFCAB6, EFNA4, EFS, EHD2, EHHADH, EIF2A, EIF2B4, EIF4G3, ELK4, ELL, ELL2, ELOVL5, ELOVL6, EMC1, EML4, ENDOU, ENTPD2, EPB41, EPS15L1, EPS8L2, ERF, ERLIN1, ERLIN2, ERRFI1, ESM1, ESRP2, ETF1, EXTL1, F8, FA2H, FADS3, FAF2, FAM110D, FAM163B, FAM193A, FANCL, FERMT2, FGF9, FHL1, FIBIN, FILIP1, FILIP1L, FIS1, FKBP10, FKBP5, FN1, FOS, FOSL2, FOXS1, FRMPD1, FSTL1, FUBP1, FUNDC1, FYTTD1, GABARAPL1, GABBR1, GABPB2, GADD45A, GADD45B, GART, GAS2, GAS2L2, GDNF, GET1, GET3, GFOD1, GJA4, GJC1, GJC2, GLB1, GLG1, GLRX, GMEB2, GNAI2, GNB3, GNG12, GNG8, GNMT, GOLIM4, GOT1L1, GP1BB, GPATCH2, GPATCH8, GPBP1L1, GPHN, GPR17, GPRC5A, GPX7, GRINA, GSR, GTPBP3, GUCA2B, H1-0, HADHA, HAPLN4, HBP1, HDAC1, HDAC7, HEATR5A, HIGD1B, HIP1, HMGCS2, HMGXB4, HMOX1, HNRNPR, HOMER1, HOXC8, HOXC9, HP1BP3, HS6ST1, HSD17B1, HSP90AB1, HSPA12B, HSPB1, HTR6, IGF1R, IGFBP3, IGFBP5, IGFBP7, IGSF8, ILDR1, IMP4, ING4, INPP4B, INSR, IP6K1, IP6K2, IPCEF1, IQGAP1, IQGAP2, ITIH3, JMJD1C, KANSL2, KAT7, KCNAB1, KCTD15, KCTD6, KDM2A, KDM5B, KDSR, KIAA0586, KIAA1549, KIAA1671, KIF16B, KLHDC2, KLHDC8B, KLHL10, KMT2E, KMT5B, KPNA3, KPNA4, KRT8, LAMB2, LAMB3, LAMB4, LAMC1, LAMP1, LETM2, LGI1, LIM2, LIMK1, LIMK2, LIN7B, LIPH, LITAF, LMNA, LMOD1, LONRF2, LOX, LPCAT1, LRP1, LRP2, LRPAP1, LRRC71, LRRFIP2, LRSAM1, LRWD1, LSR, LTBP3, LTBP4, LUC7L3, LY6G6C, LYRM2, LYSMD2, MAEA, MAFF, MAFK, MAGI2, MAML3, MAN1A2, MAP1A, MAP1LC3A, MAP4K3, MAP7, MAP7D1, MAPKAP1, MAPKAPK2, MAX, MCF2L, MCFD2, MDFI, ME3, MECOM, MED13, MED15, MEF2D, METTL9, MFAP2, MFAP5, MFSD8, MIEF2, MIER1, MKRN2, MLH1, MMP14, MMP17, MMP23B, MMP24, MMP7, MRC1, MRGBP, MSL1, MTHFD2, MTR, MTSS1, MTUS2, MYBL2, MYH7B, MYL5, MYL6, MYL6B, MYLK, MYO15A, MYO5B, MYOF, NAB2, NADK, NAV2, NCAPG, NCDN, NCOA2, NCOA4, NCOA6, NCOA7, NCOR2, NDUFV3, NEDD9, NEU3, NFATC4, NFIB, NFIC, NFIX, NIBAN2, NINJ1, NIPSNAP1, NIT1, NKAPL, NMT1, NOCT, NPLOC4, NSD2, NSD3, NUB1, NUP205, OGA, OLFML2B, OLFML3, OPTN, OSBPL5, OSBPL7, OTOS, OTUD4, P2RX4, P4HA2, PACSIN2, PADI4, PALB2, PALMD, PAMR1, PAPSS2, PAQR8, PARP2, PATJ, PCDHGC5, PCGF1, PCOLCE, PCSK6, PDCD6IP, PDE2A, PDE7B, PDGFRB, PDIA2, PDIA4, PDIA5, PDK2, PDK4, PDPK1, PER1, PGAM2, PGBDF, PGPEP1, PGS1, PHAX, PHF2, PHF20, PHF20L1, PHIP, PHYHIP, PIK3C3, PITPNB, PKD2, PKN1, PKP2, PLB1, PLEC, PLEKHN1, PLEKHO1, PLEKHS1, PLIN1, PLIN4, PLK2, PLOD1, PLPP3, PMP22, PNISR, POLR2K, PON1, POU2F2, POU2F3, PPCDC, PPFIA1, PPFIA3, PPIB, PPIH, PPIP5K1, PPM1L, PPP1R11, PPP1R1B, PPP2R3C, PPP6R3, PREX2, PRKAR1A, PRLH, PRPF38B, PRRX2, PRSS35, PRUNE1, PSMC1, PTGER2, PTGFR, PTGS2, PTP4A1, PTPRB, PTPRD, PTPRE, PTPRM, PTPRO, PYGB, QSOX1, R3HCC1, RAB13, RAB35, RAB3GAP2, RAB3IL1, RABGGTB, RANBP9, RAP1GAP, RAPGEF1, RAPGEF2, RAPGEF5, RASGEF1C, RASSF1, RBFOX2, RBM39, RBM5, RBM6, RCOR2, RDH11, REEP2, REEP3, REEP4, RELL2, RERE, REST, RETREG1, RFTN1, RGS11, RGS12, RHEBL1, RHOB, RHOD, RHOF, RILPL2, RIN1, RIOK3, RLBP1, RNASEK, RNF208, RNF44, RNPEPL1, ROCK1, ROCK2, RPL13, RPL23, RPL32, RPL5, RPRM, RPS8, RSBN1L, RSPO3, RUFY3, RUNDC3B, RWDD1, S100A13, S100A14, S100A4, SAMHD1, SARNP, SBK1, SBK2, SCARB1, SCARF1, SCML2, SCN2A, SCYL1, SDAD1, SDC2, SDC4, SDHB, SECISBP2L, SELENOP, SENP2, SERPINE1, SESN2, SESTD1, SF3A1, SF3B1, SF3B2, SFRP5, SFTPD, SH3BP4, SHLD2, SHOC2, SIL1, SKIC2, SLC13A2, SLC1A7, SLC20A2, SLC25A1, SLC26A3, SLC35D4, SLC38A3, SLC45A1, SLC45A2, SLC60A1, SLC66A1, SLC8B1, SLC9A1, SLMAP, SLU7, SMAD6, SMAD7, SMAP2, SMARCC1, SMARCD3, SMURF2, SNRNP27, SNRPB2, SNX33, SOCS2, SORBS3, SORCS2, SOX13, SOX5, SPAG9, SPARC, SPART, SPEN, SPPL3, SPRYD3, SPTBN1, SPTSSA, SRP68, SRPK1, SRSF6, SSH3, ST3GAL2, STAG2, STAT3, STAU1, STK24, STMN2, STX3, SUGP2, SUMO1, SUSD2, SYNE2, SYNGR3, SYT12, SYT8, TAF15, TAF1A, TAF2, TAGLN, TAMALIN, TARS2, TAX1BP1, TBX4, TCAP, TCF4, TEAD3, TEF, TENM4, TGM5, THOC2, THOC6, THRAP3, TIMP1, TIMP3, TIPARP, TJP1, TLE1, TM2D1, TMCO4, TMCO6, TMEM100, TMEM120B, TMEM132E, TMEM151A, TMEM171, TMEM176B, TMEM237, TMEM26, TMEM263, TMEM41A, TMEM59, TMEM63B, TMEM87A, TMPRSS13, TMUB1, TNK2, TNRC18, TNS2, TNS4, TOM1L2, TOP1, TOR1AIP2, TOX4, TP73, TPR, TRIB3, TRPC4AP, TRPM4, TSG101, TSPAN1, TSPAN15, TSPAN4, TSPAN9, TSTD2, TTC9B, TTPA, TTYH1, TUFT1, TYK2, U2AF2, U2SURP, UBE2A, UBE2M, UBR3, UBXN4, UFL1, UGGT1, ULK2, UNC5B, UROD, USP2, USP34, USP42, UTRN, UVSSA, VAPB, VEGFA, VGLL3, VILL, VIM, WASHC4, WBP1L, WDR1, WDR6, WDR62, WFIKKN1, WRNIP1, WWC3, XIRP1, YAF2, YBX1, YPEL5, YWHAE, YWHAG, ZBTB38, ZBTB39, ZBTB7A, ZC3H15, ZC3H18, ZC3H7B, ZCCHC24, ZCRB1, ZDHHC13, ZFAND2A, ZFAND6, ZFP36, ZNF385D, ZNF436, ZNF470, ZNF503, ZNF598, ZYG11A, ZYG11B
